Gene lists read by software from the paper's tables and supplementary files (Rummagene). Names were converted to human gene symbols, whatever the organism studied; row order is not kept.

Genes (10): ANKRD1, ANXA1, FOXA2, FOXQ1, G0S2, GPX1, LDHB, MMP1, VIM, XAGE1B
Column: bt-27-591.nxml--Gene_name
Caption: between highly invasive MDA-MB-231 cells and less invasive MCF-7 cells by DNA microarray analysis. **Table 1**  Microarray data analysis for invasive MDA-MB-231 cells and less invasive MCF-7 breast cancer cells (Cut-off ≥30-fold)G0S2ANKRD1VIMFOXA2ANXA1GPX1MMP1LDHBFOXQ1XAGE1B

Paper: PMC6824625
